Gene lists read by software from the paper's tables and supplementary files (Rummagene). Names were converted to human gene symbols, whatever the organism studied; row order is not kept.

Genes (1944): PLSCR4, ELOB, EPHX1, ARPC3, MYOF, LAMA5, RP2, HSPB6, RASA3, RAB34, PIEZO1, LMOD1, KNG1, AKR1C1, RAB7A, COX6B1, ITGAV, HSD17B4, S100A9, SCP2, EPB41L2, UBA1, EDNRB, CORO1B, SUB1, ADD1, CSE1L, IGFBP6, PAFAH1B2, SSB, RGS19, YBX3, RPL7, SKIC2, KRT18, ZNF280D, EGFR, ATP6V1H, ITGA11, PAPOLA, ITGBL1, TGFBI, LTBP1, PSMA6, ADCY9, DAD1, IARS1, SLC16A3, PLSCR3, MATN2, CUX1, PSMA1, TUBB3, ANG, ACTN4, MGST1, RPL34, TCIRG1, SERINC3, ASPH, DCN, CAV1, STC1, FGG, CTNNA1, PTPN23, SEMG2, NEK7, UBTD1, SNX33, RAB3A, MACF1, GPM6B, PXDN, STT3B, GSN, RPS4X, ATL3, TSPAN14, RHBDF1, SSR3, SFN, PTGR1, ACACA, ABCE1, CD274, SLC3A2, CCT3, BGN, HNRNPD, MDK, PDGFC, ANKRD34C, ADAMTS5, H1-2, FZD2, HSPA9, COL1A2, RUVBL1, RAB5C, MT-CO2, PDLIM1, SLC25A11, AP1G1, YWHAB, FAM234A, UAP1, SQSTM1, OAS3, TGM3, FHL1, DNAH8, DNM1L, ATP9A, GOLGA4, SYPL1, COX7A2, TUBB6, TGFB2, RPL31, SPPL2A, CYB5B, VDAC1, SETD2, SERPING1, RARRES1, RAP1A, SVEP1, LDLR, HNRNPU, GBA1, SRC, ARRDC1, FASN, FAM20C, EFEMP2, RARS1, TUBA1B, ANKFY1, STX7, GANAB, HNRNPA0, CALR, AXL, CRKL, LDHA, EIF4A1, TIMP1, NAPG, ZW10, CTSK, GLS, CDC42BPB, IMPDH2, LMNA, PPIB, RRBP1, LDHB, CPS1, TRIM25, SRI, TNS3, BAX, OR1D2, HSPD1, MAP2K3, GPX4, UQCRC2, F10, ABCC3, LAMA1, PPP1R12A, DLST, MYL9, RPL13A, MYH9, PRNP, YWHAE, NDUFV2, KRT2, RPL5, ENDOD1, CDC42BPA, ACADVL, BDNF, MFGE8, EFNB1, BCAM, TMEM119, EMILIN2, GRN, TMED7, ALDH3B1, CCDC80, ECHS1, DIS3, EEF1G, CPSF6, ARPC1B, FAM168B, KRTAP10-3, TCP1, HLA-A, LAMA3, KRTAP12-2, RBMX, CXCL8, TMSB4X, FBLN2, SOD1, HNRNPK, C1QBP, LRRC8A, GNAS, CSRP1, PANX1, YWHAZ, PICALM, NPTN, TPM1, CYFIP1, HACD3, ATP5F1C, PTGFRN, DNAJB11, PTN, ROR2, MYDGF, LRRN4CL, ROBO1, PCYOX1, COPA, OTUB1, ARHGEF1, MARCKS, RPL36, PSCA, GYS1, NUCLEOLIN, IDH2, RAP1B, H4C1, STON2, HYCC1, TFPI, BDKRB2, NCCRP1, GABARAPL2, HNRNPF, CD14, ITGB3, LGALS7, NLRP4, NAPA, KRTAP26-1, PSMD13, FBN2, SLC16A6, BDP1, TMEM50A, CTSC, TUBA1C, SLC7A6, ICAM1, AIDA, TRIOBP, TRPA1, KRTAP20-2, G6PD, SLC44A1, MGP, IARS2, LPP, CD55, SLC35F6, CLPTM1, GSTO1, TTYH3, DSG4, OLFML2A, F13A1, MMP14, PPARG, CUBN, COPS6, MAP3K19, COX4I1, CCM2, BST2, GCLM, HPCAL1, PTPRJ, EIF2S1, RAB3D, SNAP25, PLP2, RPL10, HSPA8, MACROH2A1, ARF5, XRCC6, EIF3A, TMEM179B, RAB11FIP5, S100A16, SPTBN4, STOM, SLC38A2, EMP3, CCDC50, AK1, LEPROTL1, BANF1, SLC7A11, DNASE1L1, TNFAIP6, RPS18, RPL35, LRRC32, NDUFV1, ITGB8, PFN1, NPM1, FARSA, MGLL, SDHB, KDELR1, SRSF3, NOTCH3, FBLN5, RSL1D1, RNF149, CAPG, RECQL, KIF23, NID1, SCAMP1, MICAL1, CAVIN1, ITFG1, FLOT1, RPL18A, PSMD5, KPNB1, PHB2, ATP1B1, FAM168A, SH3BGRL3, AP2M1, IRGQ, VEGFC, EDIL3, VAMP5, CDH6, NARS1, TGM1, ATP5PO, CLU, UCHL1, LOX, VPS37B, WASHC4, RPS12, HYOU1, GPX3, CD99L2, EPB41L5, DHRS7, ARPC4, AP1M1, ECM1, RER1, CARHSP1, RNH1, STRIP1, MYH4, CHRM2, NR1D2, SLK, HSP90AB1, ATP1A1, CPE, BMP1, CAPZA1, RCN3, PHPT1, ITGA1, TRANK1, MAMDC2, VDAC3, PLPP3, C3, ANGPTL4, DNAJA1, ABI3BP, ISLR, RPS16, SPOCK1, TOLLIP, GPR176, NNT, PLCD1, FKBP10, INHBA, FAF1, MYLK, RPL17, RPL4, BTN2A1, DDX6, MPO, TRIM23, VPS4A, PLAU, ARL1, PDIA4, CLTC, PEF1, SLC5A3, KRTAP11-1, SFPQ, ATP6V0C, FLCN, SLC29A1, UQCRC1, YARS1, RPL3, PFN2, IGFBP3, COX5B, PROZ, TMBIM1, HADHA, RPL18, PRPF19, ESD, RETREG3, CYBRD1, MFAP4, MARCKSL1, SHMT2, CAPNS1, SEC24C, SCUBE3, CD109, EXT1, RPS27A, PCMT1, SLC7A5, STEAP2, TEDC1, AIMP2, PSMD11, F3, SLC6A8, ADGRA2, RAB32, SHISA5, ALDOA, S1PR2, MFAP2, ADAMTS14, LCE3D, ANXA6, FSCN1, LOXL2, CTSL, RAB2A, ASS1, DDR2, MUC19, TAGLN2, MAN1A1, CUX2, SLC12A4, CNN3, P4HA1, CTNNA2, ITGB1, MVB12A, FLOT2, COPS2, RPL23A, SERPINF1, ATIC, ILF2, ITGA3, APOE, COL6A3, ANO10, ENPP1, NDNF, FAM120A, EPN1, PLSCR1, ACAN, PLXND1, RARRES2, NDUFS1, CCN2, B4GALT4, VPS37C, SCAMP3, SLC41A2, ERO1A, KIRREL1, IL6, PTGDS, FLNC, TSPAN4, FBLIM1, EVA1B, TSG101, ATP6V1G1, PSMD3, F2R, EHD4, PROCR, NPR2, KRTAP4-2, CLTB, LAMC1, ARHGDIA, SLC44A2, CD82, B4GALT1, HNRNPAB, NDUFS5, CD46, CRYGB, LTBP3, CUL4B, NIBAN1, PIP4P2, PGM3, COL16A1, SLC8A1, GPX1, SLC39A14, ITM2C, YKT6, CNP, SNAP23, TGM2, USO1, CALU, MYORG, FST, SPTAN1, RAN, S100P, SLC30A1, GSR, GNA11, SNX17, NPC2, SLC7A1, CDH2, DNAJC2, XRCC5, GART, XYLT1, PTTG1IP, SERPINE2, EP400, CDA, DRAM1, THBS1, RPS14, COPS4, MAPK1IP1L, MSN, RPL6, SEC23IP, SUCLA2, TNFRSF10B, TBCD, ANO7, ACLY, IFITM3, CAT, IGSF8, KRTAP10-11, DAB2, GLIPR1, RPL30, PRELP, FGD6, EMC2, HNRNPH2, FMOD, PSMB8, ABRACL, LRPPRC, BST1, DSEL, VTN, CKAP4, DPP4, STUB1, PDCD5, B2M, IGFBP7, GCC2, F2, FGF7, RHOG, DKK1, TFPI2, STXBP3, ETFB, DRG1, RPS24, XPOT, CD44, SLC2A5, PLAUR, SPCS3, SEPTIN11, DYNC1LI2, TRAM1, S100A4, APP, ATP1B3, KRTAP13-1, HEBP2, TPT1, PSMA3, CDC42SE1, ERP29, SULF2, DLEC1, NONO, PSAP, TNS1, IFIT1, SLC7A2, CLSTN1, UQCRB, CBR1, IL13RA2, UBA6, L1CAM, OAF, PGM1, ATP2B4, S100A13, SCAMP4, SEC22B, CD36, NEB, PLOD1, C8B, GSTP1, DYNC1I2, CNN2, RSPRY1, RUVBL2, ATP5F1B, GOLGA7, CHP1, IPO5, FBLN7, PC, PBXIP1, TPD52L2, BMP2, COPE, LGALS3BP, CEMIP, RPL7A, SEPTIN9, RDH11, PRDX3, CRYAB, EPHA2, LTF, SRM, RPS28, ANGPT1, SEPTIN7, CYRIB, MMP19, GCC1, GAS6, PSMB5, TMX1, ANXA1, LAMTOR5, COL15A1, THY1, ITGB6, S100A12, AIFM1, DDX1, SPCS2, SLC25A5, DNAJB4, SERPINH1, IGLL1, STX4, LRP8, PLP1, FAU, CRTAP, ITCH, NEDD4L, VPS4B, SLC20A1, SGPL1, SUSD3, COL4A2, CLDND1, EPHA4, SCPEP1, OSMR, TRHDE, IL6ST, RPL38, LRRC8C, GDI1, SPON2, STOX2, ATP6V1A, CNGB3, ROCK2, SLPI, PDGFRA, RAPGEF2, CLMP, HMGB2, GNB4, CLIC1, LHFPL6, OAS2, PRKDC, HSD11B1, SNX18, KRIT1, EBF2, DCUN1D3, EXOC2, PLOD2, NIBAN3, STAG1, TMEM132A, EFEMP1, CASP14, SURF4, COPG1, MINK1, SH3KBP1, VASN, ATP5MF, STRADB, NID2, SLC5A2, HNRNPM, GLMP, ADAM9, ACKR3, SPRED1, MRGPRF, FAS, UGP2, TWF2, CPD, RPL8, HP, ATP6V1D, APMAP, ALDH18A1, EIF3M, AMPD2, PTGS1, TOM1, SLC16A4, LGALS1, VCAN, ADAM10, TIMP2, SELENOM, TNFSF4, BORCS5, NXN, KIF5B, TAPBP, SLC16A7, KCTD13, RPN1, MAT2A, CMPK1, RACK1, LYN, KRTAP10-9, GFM2, COPB1, CSTA, SND1, ACSL4, SLC11A2, COMP, ABCF1, CAND1, IL4I1, PLXNB2, PDIA6, DHX9, DDB1, PRSS23, TM9SF2, VDAC2, RO60, SYPL2, CAVIN3, CHI3L1, LRRC17, ADAMTS2, ANXA4, TGFB1, ABCC1, VPS28, KRTAP4-4, OLFML1, CLTA, PCOLCE, SH3GL1, EHD2, RAB8B, RPSA, GSTM2, CDCA2, ARF4, GNB2, SERINC1, RPS29, SLC1A4, IGF2, NDRG1, PDHB, SLC52A2, VIM, RPL35A, RAB18, HSPH1, CLN5, ENAH, MYO1C, STIP1, CAB39, ANPEP, LIMS1, PYGB, SCAMP2, KEAP1, CDC37, SECTM1, CD68, QSOX1, PLPPR4, PSMC2, GTPBP1, PIP5K1B, PLTP, TMEM106B, HMCN1, ACTR3, ATP5MK, MAPK15, CALD1, GDI2, ZDHHC5, FARP1, AP2B1, CPZ, PAFAH1B1, PFDN6, CD2AP, NRP1, HSPG2, PGK1, KRTAP13-2, RPL13, TAX1BP3, CPXM2, PLPP1, ADAM15, UXS1, SBSPON, PPP2R1A, PHLDA1, CMIP, IMMT, GYG1, VANGL1, PDCD6IP, HSPBP1, RTCB, S100A10, SLC1A1, ATP6V0A1, SNX6, VENTX, LMNB2, CD276, DSG1, CTPS1, MYL6, WARS1, TOM1L1, RPL11, DYNC1H1, TNS2, PTGES3, SH3BGRL, TRIO, LRRC15, RAB10, LAMC2, NUCB1, ARID3C, ECH1, GLRX, CD81, TNFRSF11B, DBI, EIF4E, DCTN1, NME1, H1-5, NEDD4, VPS35, PLAT, CSTB, DIP2C, LRRC4, TMEM205, XIRP2, TM9SF3, EMD, ZYX, HLA-C, KRTAP10-5, ERGIC1, MGST3, GPNMB, CDC50A, VAMP7, SEC23A, ATP5PB, PTPRS, JCHAIN, CNN1, UBR4, TRIM38, HSPE1, CSNK2B, MELTF, SLIT2, DAG1, MYO6, CHMP4B, RPS19, PSMD2, COL12A1, TRIP13, SNTB2, SLC25A10, PERP, STX8, DNPEP, SLC16A1, COX5A, RAB13, SEMA3B, PDIA3, PLD3, ALDH9A1, PSME1, MASP1, TSPAN3, RHOA, FIBIN, ESAM, NANS, PSG5, SERPINE1, GREM2, BIRC6, INF2, PI4K2A, CSF1, RPL22, TGFBR2, AARS1, SLC12A7, SSR1, PIP, VMO1, SI, RPL28, RAP2B, PAICS, DDAH1, SRSF2, CYSTM1, RRP12, HNRNPA3, DLD, ARPC5, NDUFA2, APLP2, RPLP2, AGRN, PSMA5, CD151, PKP1, GNAI3, NAMPT, ACBD3, MX1, RAB3B, GPC1, TUBB8, EIF2S2, KPRP, FZD7, SMURF2, EVI5, CPM, PSMD1, GZMB, CLIC4, SEPTIN10, LPAR1, ITGA4, RPLP1, ACTB, BASP1, TRIP6, NECTIN2, SCARF2, RAB12, DNM2, STEAP3, CD248, RFTN1, KATNAL2, RAB5A, RAB31, MXRA5, PLS3, KARS1, RBBP7, RAB9A, FTH1, VPS29, JAM2, ADAM17, DEK, PGD, FAM171A1, EIF3H, M6PR, DARS1, SLC43A3, SDC1, NBEA, PFKL, HSPA5, PLOD3, SYNE2, PRDX6, CD63, SRPX2, AP3B1, HLA-B, RAI14, MAP4, SLURP1, TMEM176B, TOP1, TARDBP, WDR77, RNGTT, COBL, RAB14, STXBP1, TUFM, NFS1, RPL12, XPNPEP1, TMEM47, RNASE7, LARS1, A2M, GCN1, SYNGR2, AHCY, CCT6B, PTK7, RPS20, COTL1, SSRP1, CPNE3, NUMB, NCEH1, AMIGO2, ARL6IP5, PFKP, GNG12, MMP1, USP8, NOTCH2, SOCS3, CAPN2, ATP5PF, ITGA7, CCDC181, MDH1, ST3GAL1, CAP1, GSTM3, CDSN, TRA2B, CASK, SFRP1, PEA15, CTSD, ANXA5, ECPAS, EIF6, PTPRF, HSPA1L, LAMB1, MYO10, SRGN, PCBP1, KRTAP24-1, VTI1B, TNXB, ITGA2, PARK7, LUM, KGD4, MME, FUCA2, RPS11, AIMP1, SBSN, GYPC, SNX9, LOXL3, PDGFD, AKR1A1, EIF3E, CTTN, FN1, LLGL1, MVP, HEXA, CCT5, ZC3HAV1, KRTAP3-3, PLEKHB2, EIF5B, WASHC5, LTBP4, VPS33A, CSPG4, CARMIL1, S100A8, AKR1C2, CAMSAP3, HSPA4, RPS9, ACTN1, PTRH2, DDX60L, SERPINA3, PSMD14, SQOR, ADAMTS4, NEGR1, CLDN23, TUBA4A, MON2, TNFRSF6B, GGH, CAPZB, CYFIP2, ME2, SLC9A1, PA2G4, TALDO1, PAK2, EEF1B2, PCDH18, IFIT3, MEGF6, TMSB10, NRP2, ACTG1, YWHAH, ATP6V0D1, RAB8A, CEP350, SEC31A, CHCHD3, CCNY, ANTXR2, PKM, GPRC5A, HADHB, PAPSS2, GNA13, EZR, TPI1, RCN1, GNG2, PRDX2, FERMT2, ADAMTS7, RPL15, CTHRC1, NTN4, KRTAP1-3, STXBP2, S100A6, DDOST, CHMP5, HTRA1, FUS, HEXB, YWHAG, CDH11, AKR1C3, HGF, LAMP1, NCKAP1, C1QTNF1, TIMM13, PVR, VWA1, COLEC12, KRTAP6-1, PPIA, HDLBP, C6, OSTC, CALHM5, ALPL, ARFIP1, NNMT, MMP2, AHSG, STX2, GNAI1, CCT2, AHNAK, SRSF7, TGFBR1, SNX3, RAD23B, ENO2, GFPT1, COL5A1, ETFA, MANF, PODXL, EMILIN1, FAP, MAP4K4, WDR1, CRIM1, ATP5PD, PSMB4, TPP1, GLIPR2, PI4KA, NPC1, LAMB2, PSMB1, PDAP1, CANX, WLS, COL14A1, LGALS3, MOV10, CTNND1, TMX3, PROM1, CORO1C, DNAH10, AP2A1, HERC4, WDFY1, VARS1, PRKCSH, TXNIP, UMOD, TF, IKBIP, FGFR1, PKMYT1, KRTAP19-1, CLSTN2, DKK3, KRTAP12-1, CAV2, VAT1, SOD2, SLC2A1, SRRM2, CEP63, IL13RA1, C1R, FN3KRP, SEC24D, RETN, POF1B, ABCA1, DDAH2, ZNF619, RPL27, FGF2, HSPB1, TMEM109, DNAJA2, NUDC, CD99, MT-ATP6, ACSL3, JUP, TINAGL1, PSMB6, SULF1, SPARC, IGFBP5, PLIN3, HSP90B1, IFNGR1, PAM, EIF3I, ANXA7, CCL2, IPO7, ACVR1, GPC6, EFR3A, GLB1, PSMB3, DDR1, TKT, GIPC2, SRP9, ATRN, SIL1, LOXL4, CCN1, CFD, PSMC3, UGGT1, BSG, ANGPTL2, NECAP2, EPRS1, LMNB1, CDCP1, SNRPD3, UQCRH, EXOC3L4, CXCL12, SOD3, RPS2, EIF3B, CCT6A, WNT5B, PSMA2, IGFBP4, APPL2, FTL, COL7A1, IQGAP1, PIK3IP1, SLC4A7, TPM4, PTMA, RAB5B, IDH1, PPP1CB, RPL21, GNAI2, HSPA2, THSD4, BCAS4, S100A7, CCT7, FBLN1, ERFE, SHISA4, STRAP, HNRNPA2B1, LAMA2, MYO1E, DCD, HNRNPH1, CEMIP2, SLC6A6, LRRC59, PFDN4, SCARB1, DCBLD1, SFRP4, RAB23, OS9, AKR1B1, SRP68, MMRN1, HUWE1, TOMM22, KLC2, SUV39H1, PRRT1, FSTL1, RNPEP, SNTB1, ALDOC, TPBG, RALA, HEBP1, DCTN4, VTA1, TSPAN5, GIPC1, FHL2, SERPINB2, COMT, SDHA, PACSIN2, THBS2, SLC25A1, NRAS, RHBDF2, CAMK2D, CXCL1, GPRC5B, HMGA1, CHID1, GREM1, CD9, KRTAP1-5, HINT1, OLFML3, ACTBL2, SNRNP70, CHMP1A, BDH1, DLG1, SLC5A6, MBTPS1, FSTL3, CA12, ENO1, MBP, RDX, TSPAN2, GGT5, GNB1, AHSA1, RPS8, RNF24, FKBP1A, SLC16A2, NCAPG2, TNIP2, YWHAQ, ALYREF, XPO1, ARPC1A, RRAS2, SSBP1, DERA, HM13, MEAK7, APOC3, SLC12A2, FLII, CDC42, NHERF1, P3H1, RAB21, FABP5, PAMR1, HSD17B12, HNRNPH3, PTPRG, PDLIM7, TAGLN, MYO1B, MOXD1, ELN, LMAN1, LYZ, VSIG8, SLC31A1, ANKRD13A, LTBR, ARL3, NHERF2, NAA15, RPL27A, PARVA, VASP, RPL23, KRTAP9-3, DIP2B, PSMC1, HNRNPA1, IL4R, MMP3, GJA1, TMEM33, MITD1, MPZL1, LRRC47, SLC25A3, ATP2A2, DSTN, CNOT12, PDGFRB, TJP1, C1S, TMEM43, SLC39A10, TDO2, TXN, CCT8, RRAS, EIF4H, RHOB, IGF2R, PSMB2, RPN2, DSP, CAPN1, ACTR1A, NAP1L1, TLN1, WNT5A, BRK1, UBP1, FLT1, ECE1, LTBP2, ATP8B2, COL1A1, ALCAM, PALLD, MB21D2, KPNA2, ITGB1BP1, EEF1D, NEO1, ISG15, ALDH1A1, RBM39, DBN1, NEK9, NQO1, RPL37A, EVA1A, ACAA2, RPS3, ERP44, RECK, CD59, TFRC, ENG, UPF1, MOGS, WFDC2, KIDINS220, EHD1, LHFPL2, HRH1, TFG, GNAQ, TMEM59, RAB35, TIMP3, FAM20A, CLPX, HGS, TRIM28, EIF3D, MTHFD1, RNASE4, SLC38A5, SERBP1, LMLN, PRMT1, ZNF638, EHD3, COPB2, KRTAP4-7, SHROOM3, NRSN2, SEMG1, FAT1, TNFRSF1A, ARHGAP1, VKORC1, RTN3, PEBP1, SLCO2A1, STAT1, FLNB, PDCD6, MVB12B, LANCL1, NDUFA9, TGFB1I1, TUBB4A, PSMC4, DSC1, CTNNB1, COL6A2, EIF3F, ACTR2, OXTR, CTSF, SDCBP, SSC5D, KRTAP19-3, P4HA2, CCT4, MCAM, SCARB2, RHOC, VCP, LAMP2, MRC2, ACO2, ATP2B1, TSKU, DBNL, DECR1, CS, USP5, LRP1, PGRMC1, RTN4, CST3, TSPAN15, VPS25, COL6A1, INTS3, MTPN, VCL, KANK2, ACP3, GBE1, HSP90AA1, RAB1A, DNAJC5, SYT11, SSR4, TNC, SERPINB12, KRTAP4-11, AZGP1, SH3GLB1, SLC39A6, KPLCE, CAD, RPL32, TNFAIP2, GABARAP, CFL1, COL8A1, GSK3B, RPL9, SDC4, LRIG1, UBXN6, ACO1, SF3B3, ITM2B, RAB22A, KRTAP4-8, COL18A1, HRAS, AMBP, SLC1A5, ARCN1, SPTBN1, AKAP12, BAG2, ARL15, ATP5F1A, CTSB, KRTAP7-1, LAPTM4A, ERBIN, RPL10A, UBASH3B, PLXNA1, UBE2L3, MYH10, CALML5, TXNDC5, EIF3L, RPS5, MTCH2, FNIP1, CTSZ, TNFRSF10D, LRSAM1, LIMA1, DCTN2, GOT2, PSMC5, HEG1, TM4SF1, ETHE1, COL3A1, ARPC2, TPM3, SLC23A2, ESYT1, HK1, PLEKHO2, P3H3, NCSTN, GPRC5C, TUBB, FBN1, LAMA4, DPYSL2, GPI, CRISPLD2, MDH2, NACA, TUBB4B, TEK, RPS23, IST1, PSG4, PLEC, YBX1, ACOT7, PDGFRL, COL4A1, CAPN5, PSMD7, RPL24, DNAJC13, SRSF1, SDC2, LOXL1, COLGALT1, KRTAP3-2, NIBAN2, ITGA5, BLMH, GAREM2, CALML3, ASAH1, AP3M1, NTN1, ADAMTS1, CFH, YIPF6, KRTAP10-4, ATP13A3, CMTM7, PTPRA, GIGYF2, RPS6, CD200, RPL29, RPL19, CACNA2D1, SNRPD1, APOB, RPL14, SRPX, NAGK, UTRN, EXT2, PSEN1, SEMA5A, RPS7, NPTX1, ITGB5, EXOC3, ALDH5A1, ANXA11, KLC1, UGDH, CHMP1B, PRDX4, MYADM, PODN, OFD1, RPS3A, BAIAP2, CCBE1, S100A11, SPNS1, TMED10, MIF, TNFRSF12A, ATP5F1D, NT5E, PACSIN3, S100A3, PGRMC2, PGAM1, PIP4P1, H1-0, SLC39A8, SERINC2, AP3D1, MAP1B, CLEC11A, DCBLD2, LASP1, LNPEP, RND3, TOR1B, SERINC5, PAPSS1, EML1, SETDB1, CDH13, STT3A, GLUD1, STAM2, RPS17, PAPPA, TNPO1, HNRNPR, SPP2, PSMD6, DIRAS2, IFT88, FH, NDUFA8, SH3BP4, AP2A2, TRPV2, EPS8, NDUFS2, STON1, DAZAP1, ANO6, COL5A2, TBC1D10B, LPXN, CAPZA2, ILK, CYB5R3, MBOAT7, JAK1, STC2, PSMC6, VAPA, GAPDH, YES1, RTRAF, EEF2, STAM, SRP72, NINJ1, ABI1, CFL2, MXRA8, PENK, SLC43A1, THBD, PTPRM, MYH14, CD47, CLDN11, GPC4, KRTAP16-1, AKR1D1, RALB, ADH5, PTBP1, ABCC4, PTX3, PDLIM5, CPNE1, NDUFB10, FLNA, RELL1, TWF1, RPL26, TRPM4, EDF1, SEC13, MYO1D, TXNRD1, STX12, RPS25, PTPRK, ARF6, MAPK1, P4HB, GLG1, AGTRAP, SPPL2B, AHNAK2, SEMA3C, ITGA6, CHST14, PEPD, PSMD12, TPCN1, THBS3, TSPAN9, SYNCRIP, INPP5A, ANTXR1, EIF4G1, AEBP1, CSRP2, DSC3, PTPN11, PHB1, PRDX1, BROX, GDF15, TSPAN6, PHGDH, PHLDA3, DMBT1, PPA1, MTMR11, RPS13, SLC4A4
Column: pone.0249977.s002.xlsx-proteinGroups-Unnamed_6
Caption: Supplemental table of the protein identifications.(XLSX)  Click here for additional data file

Genes (2057): EPB41L5, NID1, ALYREF, SNX9, RACK1, TUBB8, RHOG, GC, ZNF619, COL3A1, RUVBL1, MYORG, KRTAP13-1, KIF23, ACTR2, ARCN1, NECAP2, EIF4E, NEDD4, PACSIN2, IL13RA1, STX12, EMC2, CSF1, SEMA5A, NCEH1, SHISA4, SPON2, RPLP0, ROR2, GPRC5A, PODXL, EXOC2, ADAMTS1, DNAJC13, ADAMTS5, GNG12, C3, COL8A1, ATP5F1C, CTSK, ABCC4, BTN3A3, CDH13, COX4I1, JUP, SLC39A8, QSOX1, CAPG, HNRNPA2B1, EXOC3, FSCN1, FBLN5, CD248, SYPL2, ATP5PO, TOR1B, DARS1, HRH1, RPS20, AKR1A1, CLN5, PKP1, INTS3, HNRNPAB, RPL5, PSMB2, KIRREL1, NNMT, PSMD14, AP1G1, PGM1, SERPING1, ATP5F1D, PLTP, STK24, KRT77, SET, VAMP5, FGF2, PSMD5, MYH9, SUB1, ALCAM, DBI, CNN3, DLG1, BMP1, MMP14, A2M, ACAN, RRAS2, ALB, CCT4, CPS1, CLIC4, BAG2, CSTB, POSTN, RAP2B, DAG1, RPS7, FBN2, EEF1D, CALML5, ARPC2, EVA1B, EIF5A, HNRNPH1, TNPO1, DIRAS2, PCDH18, KRT10, CCN1, F13A1, CD2AP, EVA1A, SVEP1, PTPRF, CACNA2D1, RPS24, MARCKS, RAB21, SPTBN1, RAB8B, KRTAP1-1, GPC4, VPS29, CLPX, STT3B, TRIOBP, HSP90B1, SLC39A10, GFM2, NEO1, FARSA, VPS33A, SLC39A14, RPL6, FBN1, DBNL, RPL13A, SRPX2, KRT6A, LIMS1, RBBP7, MOXD1, GPRC5B, CP, LAMP2, KRTAP19-3, DAB2, TPBG, EIF2S3, MUC19, SBSPON, PLOD2, PTGDS, ITGA7, SDHA, SLC38A5, PLP1, CALML3, LRRC4, IMPDH2, BAX, GLRX, NME1, KRTAP10-10, PCYOX1, ELN, CTNNB1, ACTN1, SERINC3, CD68, FHL2, U2AF1, CFH, LMOD1, KPNB1, FGF7, PHGDH, MGP, CAMK2D, COBL, PPIB, PIK3IP1, YARS1, TMBIM1, MYO1D, GSR, DECR1, NPTX1, EPB41L2, TOM1, TMEM176B, EEF1G, VTI1B, ME2, CAND1, FAM20C, C4A, KGD4, ANTXR2, CYB5R3, THBS3, ENAH, ROBO1, TRIO, CPSF6, LMNB1, GYPC, MACROH2A1, LANCL1, DCUN1D3, UQCRH, MFAP4, CLSTN1, SRPX, MAMDC2, ATP6V1G1, CFL2, CPNE3, UBE2V1, TIMP3, SLC25A11, TLN1, GCLM, UQCRC1, G6PD, RPL38, PYGB, CUX2, RNGTT, EEF2, SUCLA2, CLDN23, UQCRC2, HNRNPH3, SH3GLB1, EHD2, YIPF6, SLC43A1, RDX, CALHM5, YWHAE, CPM, HLA-A, PLG, CTHRC1, RNF149, ESD, BROX, DNM1L, SYNGR2, RHBDF2, CLEC11A, EXT2, SLC35F6, MAN1A1, KRTAP4-2, COPE, CAD, RPL27, CHCHD3, ESAM, LLGL1, SEC61A1, TNFRSF10B, RAB18, SPATA31F1, H1-5, XRCC6, HNRNPA3, KRTAP10-3, APOE, ILF2, PEF1, F2, TNS3, EEF1B2, LPP, AP2B1, IFIT3, RHOC, CCDC50, RHOA, SQSTM1, SCP2, CDCA2, SOD2, CHMP1B, SLC4A7, PFDN6, MAPK1IP1L, BAIAP2, RPS19, MMP1, RPSA, VCL, KRT7, RPS8, CHRM2, AKR1C2, CTPS1, DCBLD1, MAP4, UAP1, LOXL1, CCM2, ATP9A, FBLN7, SRRM2, ISLR, FLG, PCBP1, LRSAM1, CYFIP1, CYBRD1, SLCO2A1, RAB31, ARL1, GIPC2, KRT27, CCT6B, APOH, TNFRSF12A, NOTCH3, CARHSP1, AARS1, PSAP, KRTAP4-6, CDC42BPA, STAM, ARPC1B, SLC30A1, KANK2, MB21D2, DHX9, SLC23A2, MX1, HMGA1, AKR1C3, NUDC, BLMH, PRRT1, PPP1CC, HEXB, SBSN, PC, AP2A1, EDNRB, TMX1, IQGAP1, ERO1A, CD200, CEP350, COPG1, RAB11B, DIP2B, CBR1, PHPT1, RAB10, STOM, WNT5A, C1R, HSPH1, TAGLN2, NFS1, JAM2, TNS2, MTCH2, SERINC5, TWF2, BRK1, THBS1, KRT39, AIMP2, RPL29, LAMB2, XPNPEP1, PPP2CA, IFITM3, RPL3, GGT5, APMAP, RPL35, RAB2A, SLC7A5, CHST14, RPL9, RAB13, IARS2, ZW10, AK1, LCE3D, MYLK, SEC31A, TMED9, YWHAQ, SLIT2, ARID3C, GOT2, TXNDC5, SLC25A3, GLIPR1, CTSZ, CTNNA2, KLC2, SNRPD1, ARL3, CD63, CAPZA2, ATP6V1H, GLMP, RECK, VANGL1, ELOB, CKAP4, RECQL, UGDH, SLC5A3, PSMB8, NR1D2, CYFIP2, CD82, DSC3, CDC42BPB, VPS4B, GCC2, RPS17, CLPTM1, DYNC1H1, LHFPL2, SRM, PSMC3, TNFRSF6B, DNAJA2, OLFML2A, SERPINH1, TSPAN14, LMAN1, CYSTM1, PFN2, HSP90AA1, DCTN2, PANX1, CAPN5, FBLIM1, TRPV2, HACD3, ILK, PLEKHB2, SLC6A6, FGB, NRSN2, IFNGR1, TXNIP, LMNB2, PTN, PRELP, VCAN, KRTAP13-2, TM4SF1, FNIP1, SLC8A1, FLNA, EIF3I, ITGAV, FASN, HMCN1, PRDX1, SPRED1, ITIH3, CEMIP2, FAS, PSMC6, APP, DNM2, TUBA4A, SLC12A7, SEC13, PI4K2A, MEAK7, EDIL3, KNG1, KDELR1, AFP, RPL11, RAB8A, PGK1, POF1B, NPC2, RPL27A, FTL, NMT1, COPB2, NDUFA8, ARRDC1, YBX3, RPS2, EIF3A, VKORC1, IRGQ, MGST1, FAP, CCT6A, TARDBP, RPL17, PAPSS1, ATIC, DBN1, ETFA, B4GALT4, OLFML1, YWHAG, TOM1L1, RBMX, NIBAN2, KRT1, HTRA1, HSPA1L, KRTAP19-1, NAA15, STEAP3, S100A3, LPXN, EIF3H, ABCA1, GLUD1, HYOU1, FARP1, GLG1, CRYAB, KRT72, TFPI, LAMTOR5, KRTAP6-1, SQOR, NCCRP1, TMEM179B, SULF1, DNAJB11, RETN, UBA1, SLC31A1, TRPM4, AHNAK, RAB9A, ANKFY1, MVP, CDC37, CCT3, FAF1, HLA-C, ITFG1, SHMT2, IGFBP4, SAR1A, EPHA2, HRAS, LTBP4, MVB12A, ARL8B, KRTAP10-9, SYNCRIP, SCAMP3, RALB, PLEC, VAT1, CCL2, GANAB, SLC9A1, SERPIND1, PSMA6, S100A12, ARHGDIA, CLDND1, EHD4, EXT1, CYB5B, ADAM10, PTPRJ, GABARAPL2, WASHC4, ATP1B1, TRPA1, UTRN, C1QTNF1, ACBD3, DYNLRB1, CTSD, TSPAN15, SSRP1, SLC41A2, ACP3, ARF4, SLC12A4, DRG1, PXDN, F2R, ANGPTL4, IPO7, ANXA1, LTBP2, NDUFV1, NCKAP1, PI4KA, KRT8, OAS3, GSK3B, TMEM50A, SLC2A3, CAVIN1, COX6B1, RPL22, PTBP1, ACTR3, EIF4H, S100A6, RGS19, FABP5, KRTAP16-1, SERPINF1, PCBP2, SNAP25, SSB, OLFML3, PSMD6, TGFBR1, PRKDC, RAI14, RAB5C, SSR3, ALDH5A1, PHB1, NTN1, OTUB1, EIF3E, EIF3D, ACLY, BST2, LIN7C, EMILIN1, RCN1, AGRN, VAPA, SSC5D, RPS10, TGM1, PSMD7, COL12A1, PLOD3, TXN, AP3D1, NID2, PGD, EIF3M, PPP1R12A, VAMP7, GDF15, PLPP1, DAZAP1, TTYH3, HSPA4, PVR, SGPL1, HSPB6, ATP5F1A, MYL6, SLC2A5, GPRC5C, DKK1, BORCS5, AIFM1, EIF6, GNG2, ARL6IP5, CHI3L1, TRA2B, WARS1, PAPSS2, WDR1, WDR77, TGM2, KRTAP11-1, L1CAM, ASAH1, RAN, IGFBP6, CASK, RTN4, IL13RA2, STEAP1, SRP9, RAP2C, KRT17, FERMT2, PDGFD, SURF4, RASA3, SLC7A1, COL6A1, PICALM, MXRA8, ATP5F1B, ATP2B4, TSKU, CCT5, S1PR2, RSL1D1, RPS12, IGSF8, RNF24, CPE, RTRAF, FHL1, NUMB, COL16A1, RO60, RARRES2, MME, PFN1, PSMD13, SOD1, HSD17B12, EPHX1, CS, PTPN11, EGFR, GNB2, CAMSAP3, AHSG, SRP68, PGRMC2, MAP1B, SCPEP1, RPL14, TOLLIP, RUVBL2, PROZ, STX8, F10, PLS3, ALDH3B1, LGALS3, ANXA11, HEG1, CNOT12, PLXNB2, SLC25A6, GPX1, CHMP5, IMMT, TGFB2, CAV2, ANXA2, TRAM1, CUX1, CYRIB, TUFM, BCAM, RPS16, NTN4, KRT13, OR1D2, ARHGAP1, PDLIM5, CASP14, ROCK2, ACTG1, PLD3, HSPA5, PPP1CB, PLAT, PSME1, SCAMP4, RPL13, VPS28, PSMA2, KRTAP4-9, ABI1, UMOD, EFNB1, EIF3F, GAS6, SEMA3C, KRT5, MYH14, NDUFS2, GPC6, SLC25A1, SF3B3, CORO1B, SNTB1, PACSIN3, IGFBP5, SNX3, EIF2S1, NEDD4L, UPF1, AIMP1, IL4R, IGFBP3, STRADB, HSPA8, CHP1, PGAM1, RELL1, TUBB6, ARPC4, PTTG1IP, HNRNPA0, P3H3, MDK, COL6A3, MAPK1, CD276, HADHB, RPL36, RPL7, PTGR1, STX4, AMPD2, PSMC4, LYN, SUSD3, SULF2, WDFY1, PRDX6, SOD3, LAMA4, DNAJB4, RSPRY1, NDUFA9, ITM2B, TNFSF4, TSPAN3, VASN, SLC44A2, PTPRG, HSPG2, PARK7, GNB1, CLTA, KLC1, PLEKHO2, MATN2, RPS23, COMT, ESYT1, GNAS, SRC, CDC42, F5, PSMB5, SLC16A3, ECPAS, KRTAP19-5, MYO6, RPS13, LAMC1, CSRP1, CAT, CD151, RAB32, SYT11, FAM20A, NDUFS1, MPO, VPS37B, SLC1A1, HNRNPC, SEMA3B, IDH2, PEBP1, KRT35, HNRNPA1, INHBA, HUWE1, COPS2, TUBB2A, XPOT, TFG, NRP1, AHCY, SLC5A6, BANF1, TEDC1, DDX6, KRT81, PTGFRN, MBP, SRGN, SPRR1B, KRTAP3-1, MAP2K3, EHD3, ABCE1, RPL4, NACA, COL18A1, MPZL1, TMEM59, HNRNPH2, THBD, NDUFA2, CAPNS1, GLB1, SCARF2, UGGT1, SNRNP70, GSTM3, TGFBI, COLGALT1, RAB3A, RARRES1, CD14, VPS37C, RPL30, ACSL3, CCNY, NDNF, APOB, MT-CO2, PLSCR1, IFIT1, MGLL, COL7A1, ERBIN, NCSTN, LHFPL6, PRNP, RCN3, LUM, TMEM33, CALD1, PDGFRL, PSG5, SLC25A5, ACTB, NONO, LGALS1, KRTAP26-1, RAB5A, SIRPA, IST1, KIF5B, MYH10, ECHS1, TPM1, SPTAN1, KARS1, TUBB, TPM3, RAB7A, ISG15, SFRP4, COL1A2, CPD, ARHGEF1, WASHC5, GNA11, PRDX2, SLC16A6, OFD1, JAK1, VCP, PDGFRB, MTPN, LRRC15, LTBP1, TMEM106B, CAPZB, PTX3, ARF6, NAP1L1, HNRNPD, CXCL1, C8B, SND1, TIMP2, EMP3, MT-ATP6, KATNAL2, KRT82, CRIM1, STAT1, ST3GAL1, NDUFV2, HBA1, DDR2, GNAI3, SYPL1, RAB35, NDUFS5, CDC42SE1, SETD2, NHERF1, NXN, SLC44A1, BDH1, ALDH9A1, TRANK1, LOXL4, XRCC5, SECTM1, S100A4, CLU, PIP, UBASH3B, CTSL, ABRACL, SDC4, ACTR1A, APLP2, PERP, ATP6V1D, CTNNA1, NHERF2, FH, ANKRD34C, COL6A2, GCN1, FLCN, FAM168A, SHISA5, TMEM43, HSPA9, CLTC, ENO1, SI, TAGLN, SLC1A5, SUV39H1, NEK9, SLC29A1, RPS9, OXTR, IGF2R, DDAH2, GREM2, HDLBP, CXCL12, CDC50A, CD44, ITGB1BP1, MMRN1, PKM, ATL3, STON1, SYNE2, PHB2, DNAH10, FSTL1, FGG, VDAC3, ATP6V0C, ADAMTS14, ABCC3, RAB1A, BDKRB2, MEGF6, SPP2, KCTD13, SERPINA3, ATP13A3, CLTB, TNFAIP2, RTCB, RPS18, CPXM2, PTRH2, EIF2S2, KRTAP3-3, RHBDF1, PLAUR, GLS, WFDC2, KRT85, RPS6, CLEC3B, AHCYL1, C1QBP, DNAJC5, PAM, CAPN2, TINAGL1, PLSCR3, PCDHGA12, C9, KPRP, GYG1, ZNF280D, RTN3, VENTX, COPB1, AMBP, ERGIC1, FAM168B, IL4I1, PSMA1, ANGPT1, ENG, AIDA, CALU, HNRNPR, AP1M1, TNFRSF10D, RAC1, TMSB4X, YES1, PGRMC1, SLC4A4, SH3BGRL3, UBA6, VDAC2, ATP1B3, S100A7, UQCRB, H1-2, AHNAK2, SLC7A11, FLNB, PTPRA, SLC52A2, MITD1, ALPL, SNRPD3, PTPRM, RPS11, SLPI, RPL7A, SPNS1, LIMA1, CTSF, VPS35, NECTIN2, ITCH, ANO7, C5, GAPDH, ATP5PF, CHMP1A, PEA15, LAMP1, HSPA6, BDNF, RPS3A, VEGFC, RPL26, S100A16, RFTN1, HK1, KRT80, ATP6V0A1, IARS1, CSPG4, ADCY9, FLT1, FKBP1A, TXNRD1, STXBP3, ENO2, COMP, DLEC1, SDC2, EPHA4, COPS4, APOC3, RPL10, EPRS1, SERPINB3, DCBLD2, PFKP, GGH, RPS4X, STXBP1, BTN2A1, NEB, RPLP2, SIL1, ADAM17, MOV10, MYDGF, TSPAN9, NPC1, RAB6A, FST, ARPC1A, SH3GL1, FUCA2, COL1A1, NIBAN1, PPP2R1A, IL6ST, DSG1, STAG1, UXS1, CDH6, GBE1, VTA1, PSMD1, CDH11, TRIP13, CPZ, NCAPG2, RAB5B, SCUBE3, LRRC32, LRRC59, CEMIP, RAB3D, ACKR3, STC1, EFEMP1, ANO6, OSMR, RPS26, SERPINE1, PKMYT1, IGF2, RNASE4, CFL1, RPL18A, PAFAH1B1, PRMT1, SSR4, ALDOC, CXCL8, FLNC, KRT6C, CHMP4B, PAMR1, OAF, DDB1, H4C1, WNT5B, MACF1, TMEM109, TGFBR2, ACADVL, CMTM7, GPR176, NPR2, CAVIN3, BASP1, TNFRSF11B, PPIA, FN1, PPARG, P3H1, FUS, MYO1C, SRSF2, KRTAP10-11, C6, HGS, RARS1, RPL15, VDAC1, HRNR, HEXA, EBF2, PSMA5, FLOT1, DERA, RPL10A, PALLD, NOTCH2, ARFIP1, ADGRA2, RAB3B, TPM4, CD36, SERINC2, F3, RETREG3, HSP90AB1, COTL1, KIDINS220, PLXND1, LAPTM4A, CA12, CORO1C, ITGB8, RPL8, LDLR, PCOLCE, ASS1, ITM2C, DHRS7, HSPA2, PLCD1, IGLL1, ACVR1, CFI, PIP5K1B, KRTAP10-5, GAREM2, EPN1, PSMB6, FLII, SRP72, KRTAP1-3, VMO1, SHROOM3, AP3B1, KRT83, ITGB3, COLEC12, SERBP1, COL14A1, SRSF7, ADD1, SLC16A1, RPN1, MYO10, ITGA5, KRTAP4-8, DSEL, PDHA1, CMIP, ECH1, GTPBP1, STXBP2, PAFAH1B2, RPL12, GPI, TRHDE, PSMA3, SH3BP4, LYZ, GFPT1, GNA13, PITPNB, HMGB1, CD47, KEAP1, ABCF1, MYADM, PTPRS, H1-4, CCT7, AKAP12, RNPEP, RAB11FIP5, NEK7, GPC1, FZD2, KRTAP4-11, ZNF638, TRIP6, PSMB3, CD59, GABARAP, HSD11B1, PLPP3, PDAP1, BDP1, ATP5MK, CRYGB, KRT38, OSTC, GREM1, GJA1, KRT18, M6PR, PTMA, ANGPTL2, MANF, PLPPR4, ALDOA, NAPA, TAX1BP3, MMP19, DDX3X, ITGA4, KRIT1, C1S, DIP2C, LDHA, SERINC1, EIF3B, CAPZA1, MRC2, ICAM1, ARPC5, TFRC, PDIA4, EIF4G1, PDIA6, PHLDA3, RNASE7, KRT33A, HNRNPF, PTPRK, ITGA6, P4HB, PDCD6IP, RPL34, SPTBN4, GPNMB, CLSTN2, NUCB1, TNXB, NRP2, PAPOLA, CLMP, ANPEP, PLP2, USP5, MICAL1, SH3BGRL, KRT36, DSG4, SEC23IP, XPO1, KRT16, CAPN1, SNX33, NLRP4, ETFB, TRIM23, STT3A, RPL18, RHOB, NARS1, MBOAT7, SLC25A10, MYL9, KRT78, HNRNPU, HPCAL1, SLC16A4, CST3, UBR4, USO1, CEP63, TF, HGF, BSG, MT2A, STX2, CD274, CRKL, SDC1, DDAH1, OAS2, TPI1, IGFBP7, LRRN4CL, NINJ1, UBXN6, NAGK, KRTAP7-1, SLC38A2, SFRP1, KRTAP12-1, ATP6V0D1, DCD, CAP1, PA2G4, RALA, MDH2, SEMG2, ANXA7, DYNC1I2, VTN, FBLN2, XYLT1, TPCN1, MARCKSL1, ENPP1, ZC3HAV1, AP2M1, TNIP2, FKBP10, ITGB6, PGM3, RPL32, PFDN4, ANO10, COPS6, TMED7, HP, B4GALT1, ACAA2, NDRG1, PRKCSH, ADAM9, UBE2L3, NEGR1, TRIM28, PAICS, DDX5, AXL, LNPEP, CRTAP, S100P, TM9SF2, LDHB, ATRN, AKR1D1, KRTAP12-2, CTSC, PDLIM7, SRSF1, RAB34, GDI1, TWF1, SLC16A2, FTH1, ABI3BP, SERPINB2, DDX1, YBX1, NPTN, ITGB5, EDF1, PRSS23, LTBP3, EZR, HINT1, KRTAP4-1, GNAQ, KRT34, APOA1, FLOT2, PSCA, LASP1, STOX2, NAMPT, NANS, HADHA, GART, CSE1L, NUCLEOLIN, TMED10, KRT14, RPL24, DAD1, SLC16A7, PDGFC, DSC1, GIPC1, KRTAP20-2, SERPINB12, ANXA6, FAM171A1, PBXIP1, CUL4B, RPL35A, TMSB10, TSG101, RP2, ARPC3, GCC1, KRTAP4-3, ERP44, TGM3, COL4A2, TM9SF3, AP3M1, SOCS3, PABPC1, KRTAP10-12, EFEMP2, GLIPR2, TUBB3, SNX6, THY1, CD55, LAMA2, PSEN1, SRI, TNS1, COL5A1, PAPPA, ACSL4, TFPI2, PLXNA1, CUBN, COL15A1, MTMR11, TEK, AZGP1, MDH1, RDH11, TBC1D10B, SLC7A2, CD9, FZD7, IFITM1, TMEM132A, RAB1B, GIGYF2, PSMC2, OS9, TSPAN5, PDGFRA, GBA1, UCHL1, SPPL2A, SPPL2B, STAM2, FN3KRP, RPS25, MON2, PDCD5, FBLN1, PSMD3, PRDX3, FGD6, CNP, HSPD1, RAB22A, YWHAZ, LTBR, RND3, KRTAP10-4, DNAJC2, TAPBP, ATP8B2, BMPR1A, DYNC1LI2, MINK1, SLC3A2, ANXA4, MVB12B, ITGA2, PRKAA1, DNASE1L1, B2M, CSNK2B, EIF4A1, ACTBL2, IFT88, COL4A1, CD46, TPT1, RBM39, RAP1A, PSMB4, LAMC2, ITIH2, LAMA3, PSMC1, MIF, MAPK15, ANTXR1, NIBAN3, COX7A2, DLD, TMEM119, INF2, CDSN, TBCD, P4HA2, SEC24D, CTNND1, LMNA, ACTN4, LOXL3, SLC43A3, SPARC, FSTL3, FAT1, PRPF19, CPNE1, IPO5, MAP3K19, MMP3, DCTN1, EMILIN2, GSTP1, SLK, SLURP1, HSPBP1, PHLDA1, RAB12, PSMD12, TGFB1, SEC23A, TOP1, LRRC8C, KRT31, PSMA7, SNX18, EMD, DMBT1, AHSA1, GNAI1, MYOF, TSPAN2, TDO2, ATP6V1A, COX5B, RPL37A, BGN, YWHAH, ETHE1, STEAP2, BCAS4, PTK7, TMX3, BST1, ALDH18A1, CDH2, ACO1, KRTAP24-1, MELTF, HERC4, NAPG, PAK2, LOXL2, PSMD11, VPS25, SERPINE2, CAV1, GPM6B, SNX17, RPL21, GPX3, HNRNPM, RAPGEF2, RPL31, DSP, CSRP2, PSMC5, LGALS7, ADH5, SCAMP2, RPS14, AGTRAP, AP2A2, ABCC1, CDA, PROM1, ACOT7, ECM1, TGFB1I1, MAP4K4, PDCD6, PLIN3, LAMA5, DDOST, EML1, EFR3A, SCARB2, PSMD2, SCARB1, S100A9, TIMP1, SFPQ, ADAM15, CCBE1, THBS2, RPL23A, TALDO1, SSBP1, EHD1, CFD, PIEZO1, ACO2, DDX60L, ANG, SLC20A1, PCMT1, FMOD, LMLN, SLC6A8, TPM2, DKK3, SSR1, INPP5A, SLC11A2, EPS8, MASP1, CLDN11, PEPD, DPYSL2, CHID1, KRT40, MSN, RNH1, MRGPRF, ERP29, ATP5PD, TPP1, CALR, RPL28, BIRC6, NPM1, STIP1, FIBIN, ADAMTS4, TSPAN4, SNTB2, ITGBL1, KRTAP3-2, SEC22B, PLSCR4, FLG2, TUBB4B, GSN, CCN2, COPA, ANXA5, KRT19, TPD52L2, S100A11, LTF, CTSB, SETDB1, MFGE8, CMPK1, PFKL, SELENOM, STRAP, VWA1, HEBP2, RRAS, ANKRD13A, SLC7A6, MCAM, HM13, ITGA1, NDUFB10, CLIC1, DLST, SDCBP, ECE1, LRP8, LOX, SKIC2, VASP, TMEM47, XIRP2, AMIGO2, PSMB1, RPS27A, GSTO1, CST2, GOLGA4, FAM234A, LARS1, DDR1, ASPH, SH3KBP1, CANX, UGP2, TCIRG1, DEK, S100A10, CTTN, PTPN23, CNGB3, CARMIL1, ATP6V1B2, EXOC3L4, HSD17B4, KRT4, KRTAP4-4, RPL23, ADAMTS2, SPCS3, NBEA, BMP2, DNPEP, DPP4, TIMM13, CCT2, STUB1, NRAS, SFN, TCP1, PIP4P1, PSG4, JCHAIN, KRT32, MAT2A, ADAMTS7, PODN, RPLP1, RPS28, ACACA, EIF5B, GNB4, TRIM25, THSD4, RAD23B, SDHB, VAMP3, STX7, RPN2, ATP2B1, CNN2, STON2, PDHB, PLOD1, TKT, FAM120A, ALDH1A1, EVI5, ATP2A2, MGST3, SLC39A6, EIF3L, CDCP1, CD99L2, LRRC17, HNRNPK, AKR1B1, IKBIP, GOLGA7, ZYX, ATP1A1, S100A8, WLS, ERFE, DIS3, PDIA3, APPL2, GRN, PARVA, CAB39, HYCC1, ARF5, DSTN, SEMG1, DCN, LEPROTL1, CSTA, SPOCK1, ARL15, KRTAP1-5, USP8, SLC2A1, ZDHHC5, GZMB, SPCS2, ITGA11, LPAR1, SLC5A2, KRT9, AKR1C1, MYO1B, CD109, UBP1, MOGS, RER1, FGFR1, RRBP1, DNAH8, NQO1, SNAP23, SCAMP1, NNT, SMURF2, MYO1E, PROCR, MYH4, COX5A, YWHAB, KRT2, KRTAP9-3, HSPB1, TJP1, UBTD1, MXRA5, RAB14, SLC1A4, HSPE1, MMP2, MTHFD1, HLA-B, LAMB1, PPA1, KPLCE, RAB23, ITGB1, STC2, CCT8, HMGB2, CRISPLD2, RAP1B, LRRC8A, GPX4, P4HA1, TRIM38, CCDC80, CD81, DNAJA1, SLC12A2, VIM, SERPINF2, VARS1, RPL19, LRRC47, COL5A2, RPS3, PIP4P2, IDH1, NT5E, PTGS1, DCTN4, KPNA2, TSPAN6, ATP5PB, PLAU, ITGA3, KRT86, TNFRSF1A, TNFAIP6, TOMM22, PRDX4, SEC24C, LRIG1, RPS29, VPS4A, LGALS3BP, KRT33B, GDI2, LAMA1, NPEPPS, MFAP2, SRSF3, TUBA1C, TNC, AEBP1, RRP12, DRAM1, YKT6, PTGES3, HEBP1, LRP1, IL6, FAU, PENK, CNN1, H1-0, TMEM205, RPS5, GYS1, LRPPRC, ENDOD1, MBTPS1, S100A13, ATP5MF, GNAI2, GSTM2, CCDC181, STRIP1, EP400, CD99, PDLIM1
Column: pone.0249977.s001.xlsx-peptides-Unnamed_38
Caption: Supplemental table of the peptide identifications.(XLSX)  Click here for additional data file

Paper: PMC8034718
